Gene lists read by software from the paper's tables and supplementary files (Rummagene). Names were converted to human gene symbols, whatever the organism studied; row order is not kept.

Genes (307): KIRREL1 MYC NOS3 DRGX KRTAP1-3 PRICKLE3 OR52N5 DISP3 FBXW10 SF3B1 ZNF878 MAP7D2 ARSA AMER1 FAT3 PDIA2 RBL1 PCLO MAGEB6 SPEM1 TET1 CEP85L CD209 GPR148 CRACD SAAL1 ZNF600 ZNF679 TEX9 FMN2 TP53BP1 PDLIM3 BZW2 ZNF678 ALG5 DYSF MUC7 IQUB TUT1 ATAD2 CUX1 TTLL11 KDM6A WDR64 MYBPC1 KRTAP5-5 OR9Q2 POLR3G KCTD5 C19orf73 DNAJB1 KRTAP1-1 APMAP ULK3 ERG OR51G1 EXOG PCDHA2 CLIP2 EIF4G2 SLC10A6 NYAP2 ZNF800 MSH3 SKAP2 ZNF675 ZBTB12 DMRTC2 SERPINB10 CNTFR NCAPH GPR179 DYRK3 CCDC7 KRTAP5-8 UBTF ZNF250 MECOM CTDP1 TTN E2F8 MYH1 TSKS OSCAR FAM171B IQCN NEFH SETDB1 HPS6 CCSER2 KRTAP26-1 CD320 MACF1 LRP1B MAP7D3 CSMD1 IRX3 STAB1 NBPF1 PRRT3 CTSH APC2 KRTAP17-1 ZNF548 DIP2C TRPM3 ZNF814 ZNF419 PTPN1 ZNF813 SEZ6L2 DENND1C MATN3 ARHGEF40 KRT34 NEURL4 ZNF737 CYSLTR1 ADRA2B DMXL1 TAF5L ASRGL1 MDC1 GALNTL5 BIRC6 ZAP70 SRP9 CLCN7 PRAMEF12 YJU2B GNAS UBE2K IGFN1 ZNF626 FAM177A1 USP16 ITGB4 TP53 GNB2 ZNF469 GIMAP1 RHOB RELN ZNF318 HDAC7 TTC33 OVCH2 EMX2 KIR2DL3 SEC16A DDX3X KRTAP10-1 STARD9 RICTOR TNFRSF12A CASP1 PLXDC2 ARID2 EHD1 OR4C12 CD163L1 PPP1R13B ANKRD36 SETD2 ZNF629 MUC17 DNAH7 ANKHD1 ABCB11 GYS1 RUBCN GSE1 AHNAK2 PTOV1 SF3A1 TNPO3 PARP6 KNL1 SPTAN1 KRTAP5-1 APOA1 CLEC4G GLI4 SFRP1 SYNE3 PPP1R15A LMO7 TCP11 RASA3 H2BC18 ADAR ANKHD1-EIF4EBP3 CSPG4 PELI3 SHISA6 SYNC KANSL1L SALL3 KLHL11 ZNF493 S1PR2 TRAPPC10 GGCX FBN3 CORO2B ARAP3 TMEM266 ABCA7 KALRN SLC35F6 GRK6 NIBAN1 MIS18BP1 CIT BLM EPHB2 MYO18B SPDYE3 HPS4 LAMA5 ST6GAL2 MPHOSPH9 SBSN SMPD1 MYPN PCDH11X HEY2 ZNF107 ANK1 SLC6A2 ZNF208 KIF27 MIEF2 SEMA4D RCN2 ANKRD26 AWAT2 RNF152 HSPA4L SPIB SND1 FRA10AC1 PRR23A PLXNB2 KRTAP10-3 HTR1A KIAA1217 PACS1 NUP98 OR4C3 TSC22D1 THEMIS GCLC KRT16 KIR2DL1 USP9X RNF145 CPLANE1 CARD10 KCTD4 FAM47C PRKDC ETV1 OBSCN KMT2D RAB12 GMPS ZSCAN4 CACNA2D3 PACSIN1 GPR149 ADAMTS3 NR4A2 PRG4 DCC POU3F2 CYLC1 TENM3 HEATR1 GRID1 MYO1F NDUFAB1 TRAF7 ZAN TRANK1 MRTFA EVI5L CLPX FAM86B2 GOT1L1 TMPRSS3 TCF7 MUC4 TLN2 ZHX3 HSPG2 C2orf69 ZNF28 TOR1AIP1 RSPH6A RNF17 MUC5B BAP1 TRPM4 LATS1 NT5E VWA8
Column: 13073_2019_620_MOESM2_ESM.xlsx-Table_S3-Table_S3_Somatic_Mutation_in_PeM_tumors
Caption: assembled a cohort of 19 PeM from 18 patients (Table 1 and Additional file **2**)  Supplementary tables. (XLSX 1031 kb)

Genes (304): SRP9 NUP98 RCN2 PDIA2 KANSL1L ARAP3 KRTAP5-8 PELI3 RBL1 HDAC7 MUC5B PDLIM3 MYC CYSLTR1 ZNF678 KIRREL1 ZBTB12 FBXW10 DYSF SLC10A6 TCP11 GSE1 HPS6 KRT16 ZNF107 MYPN SBSN LATS1 ZNF800 CCSER2 ADAR TLN2 TSKS EPHB2 GIMAP1 HEY2 LRP1B MACF1 PTPN1 E2F8 SAAL1 NYAP2 FAM177A1 DMRTC2 CSPG4 GMPS RNF17 SFRP1 MECOM ARHGEF40 GLI4 TRAPPC10 DISP3 TENM3 CPLANE1 THEMIS RAB12 ERG TRAF7 DYRK3 GCLC KRTAP1-3 PPP1R13B FRA10AC1 CACNA2D3 FBN3 APMAP TMEM266 TP53BP1 MYH1 SKAP2 DRGX POU3F2 SEMA4D USP9X KRT34 ZNF878 ZNF679 PARP6 FMN2 SPEM1 CD320 ST6GAL2 OR52N5 KRTAP10-3 GPR148 GYS1 SETDB1 PRG4 PLXNB2 TEX9 ARID2 GOT1L1 ZNF318 ANKRD36 UBTF KIR2DL1 PRR23A ARSA MDC1 ABCA7 MUC17 DENND1C NBPF1 CLEC4G CORO2B KRTAP17-1 MYO18B MYBPC1 TNFRSF12A AMER1 EHD1 SEC16A BZW2 STAB1 GALNTL5 SPIB SMPD1 ADAMTS3 SLC6A2 PRICKLE3 SALL3 TCF7 EVI5L MUC7 CD209 UBE2K KRTAP5-5 ANKRD26 SYNE3 DDX3X ZNF814 BLM HTR1A IGFN1 ZNF28 FAM47C PRKDC CEP85L TOR1AIP1 OVCH2 TP53 CIT SPDYE3 C19orf73 SHISA6 CLCN7 APOA1 TUT1 ZNF469 RNF152 SEZ6L2 SLC35F6 ANKHD1-EIF4EBP3 CUX1 ETV1 IQCN GNB2 ZNF548 ZNF600 RNF145 KRTAP10-1 FAM86B2 PCDH11X SPTAN1 TTC33 BAP1 SF3B1 CSMD1 GNAS MATN3 FAT3 CTSH SYNC ASRGL1 RHOB MAP7D3 DCC CASP1 OR4C3 NT5E HPS4 TRANK1 LMO7 PACSIN1 ZSCAN4 KRTAP5-1 EXOG KMT2D APC2 HSPG2 MUC4 ZNF493 TRPM4 KLHL11 MIEF2 NDUFAB1 PPP1R15A KALRN OR4C12 RELN USP16 ANK1 ALG5 MIS18BP1 GGCX KDM6A ZNF208 DNAH7 OSCAR ZNF419 VWA8 NR4A2 ZAP70 WDR64 MAGEB6 IRX3 LAMA5 DIP2C RUBCN CYLC1 CD163L1 FAM171B NEURL4 PLXDC2 PACS1 TMPRSS3 TRPM3 GRK6 ULK3 KIAA1217 CLPX OBSCN C2orf69 ABCB11 DNAJB1 ANKHD1 RICTOR CRACD CTDP1 RSPH6A IQUB PRRT3 ITGB4 SETD2 SERPINB10 KRTAP26-1 KRTAP1-1 GRID1 S1PR2 ZNF626 SND1 PCDHA2 PTOV1 SF3A1 OR9Q2 KCTD4 RASA3 KNL1 TAF5L AHNAK2 STARD9 KCTD5 MAP7D2 MSH3 HEATR1 ZNF629 PRAMEF12 ZNF250 POLR3G TET1 MPHOSPH9 NOS3 AWAT2 TTLL11 ZAN TTN KIR2DL3 H2BC18 ZNF737 KIF27 HSPA4L ZHX3 BIRC6 GPR149 MRTFA CCDC7 EIF4G2 ATAD2 CNTFR NCAPH NIBAN1 MYO1F NEFH EMX2 TNPO3 CLIP2 ZNF813 CARD10 ZNF675 DMXL1 TSC22D1 YJU2B PCLO
Column: 13073_2019_620_MOESM2_ESM.xlsx-Table_S3-Unnamed_26
Caption: assembled a cohort of 19 PeM from 18 patients (Table 1 and Additional file **2**)  Supplementary tables. (XLSX 1031 kb)

Genes (1651): MLC1 SSR4 ARL17B SHISAL1 UBA1 RBM10 NUCB2 BCAP31 ZDHHC13 GARIN6 CENPM MAP1LC3B2 ARL6IP4 TIMP1 RPL3 PTPRJ MAGEA11 MGAT3 SH3BP1 SAMM50 CXorf38 RAB3IP PRDM11 SLC6A8 FGD4 OR2D3 PAMR1 OAS3 ATP2B1 MDM2 C12orf60 SFI1 RNF215 PTHLH TAOK3 CCDC59 DERL3 MED14 JOSD1 ANO3 GPRC5D ACTRT1 ACACB RNF185 ENTHD1 PIK3C2G LDHAL6A PABIR2 AMER1 SLCO1A2 POLA1 LDHB PISD YY2 FBXO21 SPANXN5 LMNTD1 ALG10B HSFX1 DLG3 KLRC2 SAA4 EFHC2 FLNA CYBB MAP7D3 MECP2 SUSD2 ARHGEF9 MTMR1 PRRG1 RECQL MRGPRX3 IAPP HAUS7 APOL1 SLC25A17 GLOD5 C12orf71 LUZP4 HMGXB4 TRAPPC2 TCF20 SLC5A4 SLC25A5 TMBIM4 HELB ETV6 STAG2 KITLG USH1C PGAM4 GRIN2B DDX51 UBE3B CCDC117 NCR3LG1 FRMPD3 PICK1 CYP2R1 RASSF10 RENBP YIPF6 TMEM31 ZCCHC18 PAGE5 LRRIQ1 RBFOX2 DACH2 KLF8 SRPX PIGA ZDHHC15 ALX4 DRP2 P2RY10 VGLL1 APOL3 ATF4 LAGE3 MVK CLEC1B MTMR8 USP30 RPS6KA3 BTG1 OVCH1 NELL2 KCNE5 CAPZA3 TMCC3 LIMK2 ARHGEF6 CCDC22 MTERF2 MOSPD1 ARMCX5 IGSF22 PPFIBP1 CT47A10 PYROXD1 GYG2 TENT5D MRTFA STX2 DCAF12L2 LIF ARAF SHROOM4 KIF21A MGST1 SAXO6 TSPAN6 TMEM47 KIAA1210 SLCO1B3 OR13H1 SATL1 FAAH2 DEPDC5 GLT8D2 CEP290 MAGT1 CBY1 PHETA2 VPS37B CXorf66 KLRF1 GYS2 CLEC2B MRGPRX2 GAGE1 F8A3 TP53I11 PTPN11 TBC1D10A PBDC1 ATP2B3 NUDT11 CETN2 ARHGAP6 H2AB1 CRY1 SSX4 RANGAP1 BRD1 ELFN2 CMKLR1 TREX2 CD82 SCML1 PLXNC1 SH3KBP1 STS RASAL1 METTL15 SSPN TLR8 DCAF8L1 CCDC38 EFNB1 ZFP92 ACCS BCOR SAAL1 SYNGR1 TMEM52B RFPL2 NF2 XAGE2 TCEAL1 M6PR PRPS1 PIK3C2A APOL6 SINHCAF LRCOL1 CKAP4 PLBD2 TNMD ALG10 CTAG1A EMD NOC4L NUP107 SPANXB1 ARSH ABTB3 GABARAPL1 RPH3A MAGEC3 EGFL6 LRP6 TMPO TTLL1 SLC38A5 USP27X HNRNPH2 KDELR3 BEX2 UBE2N TBC1D25 WDR45 PPP1R2C PLEKHA7 NSDHL FAM120C TASL FAM9C SLC10A3 MAGIX KLRG1 C12orf42 PRR5 DDX17 TMEM184B NXF3 PIK3IP1 BBS10 MICAL2 CLEC12A CSRP2 SLC9A6 PABPC5 OR4S1 ADSL EMP1 RRP7A RIBC1 CT45A2 IRAG2 HPS5 FTHL17 WIF1 PHLDA1 KLHL34 PCYT1B ZNF75D ANKS1B TGIF2LX TSC22D3 TAF1 KCNA4 TCEAL3 ZNRF3 AVPR2 HPS4 PTPRQ DDX53 OSM PMCH ATXN7L3B SLC6A15 FBXO7 FBXW8 HAL ADGRG4 CASK ZNF182 TPH2 MED21 LRIG3 SMS METTL25 MAMLD1 GGA1 CPT1B CT45A6 NDUFA6 ATP1B4 SART3 PARVB POLE PASD1 ST13 CHL1 NTN4 BEST3 LRRC75B SLCO1B1 RBMXL3 HIP1R CYB5R3 CITED1 GATA1 PRPS2 CD69 BBOX1 MAGEB16 MAGEA2B PAWR THAP2 SVIP OFD1 MYOD1 YWHAH TSPAN8 RFC5 NUP62CL EOLA1 PRKAB1 SPACA5 OR4C13 EXT2 TMTC3 AP1B1 FAM50A RERG FGD6 ASB12 AEBP2 TMSB15A CPSF6 CCDC34 CFAP54 GRIP1 LRRC4C CCDC157 ACTR6 HDAC6 TAS2R8 FHL1 SCAF11 APOO UTP14A YEATS4 AMMECR1 HSCB PABIR3 FAM234B PRB2 KCNMB4 CPNE8 RAG2 SLC16A7 KLRC4 PQBP1 ZXDA TRPC5 GPR101 IKBIP GRIPAP1 GSPT2 LDLRAD3 RRAS2 AR GGT1 USP44 CYP2D6 ZFX F2 F9 SNX12 KCND1 SOX6 ZNF449 SLC2A13 TBX22 FGD1 PNCK WAS CHIC1 OTOGL SLC38A4 TAS2R30 MON2 PRH2 PCDH11X FIBIN GLIPR1L2 FMR1NB ZC3H11D MAFF TMEM263 ABCB9 RAB21 TMEM116 OPN1MW TRMT2B PPP1R12A LLPH KICS2 SCUBE1 SGSM3 SUDS3 LGALS2 BEND2 STK26 BRS3 CXorf51A CLCN5 PPP1R3F SSX2B BLTP3B PPEF1 PLXNB3 TOMM22 PEBP1 PAK3 NXF2 CLEC7A TBC1D8B NLGN4X CHRDL1 VSIG4 CRB1 CHEK2 RAB40AL CHFR PPHLN1 TMEM255A SSX1 SLC8B1 BEX5 ZBTB33 PITPNM2 GAGE10 PAGE4 CMAS LDOC1 DGKK RASSF9 TCP11L2 DGAT2L6 CACNG2 PUDP CCT2 POLDIP3 RIPPLY1 CFAP73 TBX3 MAOA ACOT9 GABRQ RPS19BP1 PRKX GNS MAGEA10 CCER1 LANCL3 CT45A8 FBRSL1 A4GALT ANKRD54 AWAT2 TMEM119 ZDHHC17 CT45A1 CT55 LGR5 SLC17A6 FGF16 BIK GPRC5A OR4C12 TXNRD1 VCX3B TAS2R43 NLGN3 GAS2 ASCC2 PLP1 DUSP9 FICD SAGE1 SLC17A8 FJX1 SPANXN1 POC1B DESI1 PCDH19 PPFIA2 POF1B SULT4A1 RPS13 SLITRK2 A2M PNPLA3 SHISA8 GLUD2 FANCF L3MBTL2 ARSD MAGED1 LUM DAO P2RX2 IGSF1 ZNF275 RPL6 TOB2 PKDREJ TSPO PIR PIN4 ANOS1 KRABD4 TRPC5OS ARMCX1 ABCD1 BMAL1 TCEANC GCAT RADX RBM3 NAGA SYTL4 EDA2R CSNK1E DRC10 RFPL1 FMR1 HDX TMLHE OAS2 MAGEA12 SRRM4 PDZD11 DUSP6 ARSF TAS2R42 MAGEC2 OSBP2 CLEC1A ZNF664 DCAF12L1 CCDC120 ENOX2 CFHR5 NTS PSMA1 CHCHD10 TBC1D15 OR4C46 MAGED4B MCF2 EOLA2 DEPDC4 MYRFL KLRF2 AMOT XPNPEP2 MED12 UEVLD ZNF41 PHF5A MAGEB1 CENPI CSF2RB HEBP1 NR1H4 C11orf58 MICALL1 TMEM132B SH2D1A PHF6 E2F8 MPPED2 SMIM10L1 TIMM17B MAGED4 MAGEB5 DNM1L LGALS1 ZNF70 GAB3 NR0B1 TAB3 CRYBA4 MGAT4C SLC16A8 SFSWAP ZNF711 BMP15 TOM1 SLCO1C1 SLC5A8 CDK17 DDX11 TTC17 MANSC1 IRS4 MTMR3 USP26 MAGEC1 KCNC2 KCNJ4 CT47A7 PHKA1 GALNT9 SPANXD VSIG10 PAGE3 SAT1 NRK BTBD10 OR4A5 MB CPXCR1 HORMAD2 SYP MAGEB2 CXorf49B PSMD10 PDE6H PLEKHG7 AMIGO2 YBX3 ZNF157 HSFX2 GLIPR1 CAPS2 NFAM1 UPRT NAP1L3 TAS2R50 NOS1 ZNF630 BEX1 PATZ1 TEAD1 MRPL42 OGT CDKL5 MAGEB3 SAA2-SAA4 OTUD6A SERTM2 TCEAL6 SMARCA1 CPM GRIA3 ANKLE2 POC1B-GALNT4 LIN7C VPREB3 SYT13 CT47A8 ATF7IP TENM1 ERP29 NELL1 CCDC179 DHX37 RESF1 SAA2 ERP27 SRPX2 HELZ RAB9A CT47B1 XPOT C12orf56 F13B SLC35E4 EEA1 SMC1A CAPN6 TMEM164 EPYC ASCL1 TMSB15B METAP2 IL26 ARX ASPHD2 SSX7 IL1RAPL1 LRRC10 IDS KLRD1 GNL3L BCAT1 THOC5 ACO2 ZNF81 PZP FAM9A KSR2 GLIPR1L1 NAP1L1 TCEAL4 SCYL2 SPECC1L SPIN4 PGAM5 KREMEN1 VSIG1 PARVA ARMCX2 DNAJB7 IFTAP BHLHE41 ITIH6 VCX TRIM49B CREBL2 CLEC2A P2RY4 RAC2 PNPLA5 SLC25A14 SUV39H1 DYNLT3 PARVG TMEM132C PDZD4 PIM3 CACNA1I ARL1 ABCC9 FAM47C RAP2C SYN1 UPF3B SLC38A2 KLRC3 PLA2G3 H1-0 SMIM9 SLC25A3 TAS2R31 AMELX VMA21 RAP1B MORC2 RBM41 ASB9 DNAJC24 NOPCHAP1 TEX13A DNASE1L1 XIAP BICD1 SMCO2 MAGEA4 TMEM132D LRRK2 PNMA5 RPS4X IPO8 DNAAF6 TM7SF3 TAS2R20 GDI1 PTPRO GAS2L3 RPL10 DPY19L2 CTPS2 FTSJ1 ACCSL GAL3ST1 COL4A5 GPRASP1 RS1 DNAI7 PCSK1N LONRF3 PRR5L OGFOD2 RASSF3 MAGEB18 GUCY2C NIPSNAP1 NUAK1 IL22 APEX2 GTSE1 HLA-DRB1 RNF128 FAM133A WWC3 RHOXF1 CMC4 MMP11 SPIN3 GPR19 ATP5MGL MOSPD2 PLP2 RPL36A-HNRNPH2 MAGEA6 SLC5A12 STARD8 DOCK11 NAV3 CABP7 CCNB3 RPAP3 CSDC2 SLC15A4 FOXO4 KLRB1 ZRSR2 TKTL1 DIPK2B XKRX RASD2 COMMD9 SREBF2 ZNF185 TAS2R46 PITPNB GGT5 PXMP2 FANCB PLBD1 PDXP KLRC4-KLRK1 HMOX1 CT47A11 SMIM10L2B VEZT ATP6AP2 RAB40A EMID1 TBX5 CLEC6A MPC1L C1GALT1C1 SNRPD3 ZBTB41 PDE3A PDK3 TFDP3 PNMA3 ST8SIA1 JADE3 SMCO3 S100G ELK3 SSX5 HMGA2 CHPT1 EIF1AX MAGOHB RGN PRICKLE3 SMIM10 ADGRG2 TEF TWF1 BDNF CELSR1 KRAS GCN1 FZD10 IL13RA1 GTPBP1 CYLC1 SRRD LGR4 KCTD17 PACSIN2 VBP1 FOXN4 NDUFA12 LRCH2 TAF9B ULK1 SRGAP1 IL17REL NT5DC3 RBMX2 TMSB4X PRMT3 FRMD7 MCTS1 CSTF2 GK NOX1 SSX2 ELK1 TMEM86A RXYLT1 RLIG1 VCF2 UBL4A FAM47B DENND1B FAR2 ZDHHC9 TRIM44 ATP6AP1 ZMYM3 C22orf23 IFT27 KLHL4 CFHR2 MOV10L1 TCN2 CLIC2 ATXN3L MAGED2 ETNK1 MAGEB6 PRR4 KERA NFYB TAS2R9 RNF113A PUS1 PDGFB UNG H3-5 BPIFC TSPAN11 SLC38A1 CUL4B PWWP3B ERCC6L MAPKAPK5 RHBDD3 RIC8B PFKFB1 RFPL3 PDE3B GUCD1 PRICKLE1 NKRF SYCE3 MYH9 LPAR4 HSD17B12 PRB4 GALR3 CLCN4 HMGN5 SEC14L2 INSC CBX7 IGF1 DCN XAGE3 MCHR1 RBM19 SSX4B GRPR CT45A9 EIF3L CDK16 GPC3 ADAMTS20 REDIC1 GAS2L1 ARR3 CLEC4E HCFC2 SSTR3 PHC1 CD163L1 SPIN2A PES1 CD99L2 AGTR2 CKAP5 CTAG1B CT47A12 MBTPS2 TMTC1 KIAA0930 YAF2 AKAP4 APOL5 WBP2NL SYN3 PTPN5 H2AJ TFE3 ARHGAP4 AMN1 FGFR1OP2 GRAP2 PRR5-ARHGAP8 NR2C1 DNAL4 ALX1 RAB33A CCNQ TAB1 SLC35E3 PWP1 APAF1 NCF4 SNU13 MMAB GLRA2 SACK1F ARMCX3 INPP5J HSP90B1 PTPRB IDH3G EZHIP ATRX L1CAM OPN1LW TMEM187 SOX3 CHST11 SPX TRHDE KLRC1 SLC41A2 SOX10 C22orf42 GNPTAB CCDC134 MYBPC1 STK38L ACSL4 MIEF1 MAGEA3 DMRTC1 KCTD10 TFIP11 PRB1 FAM199X RAN RBMX RIMBP2 CD40LG APLN CYSLTR1 MSRB3 PDHA1 TRAF6 HS6ST2 CIT EP400 TIMM8A DMD DERA OAS1 EBP BORCS5 LAMP2 PRDX4 PDHX CXorf49 CLEC4D SLC15A5 ART4 WDR13 USP15 DYRK2 MCM5 SPON1 GPM6B TRIM64C PPARA LDHC FAM9B UPB1 SRPK3 KLHL42 FUNDC1 NUP37 SMIM10L2A RASSF8 MAP3K15 STEEP1 STRAP ERGIC2 RBBP7 SYTL5 C22orf15 ARSA ALKBH3 TSG101 MAP7D2 CT45A10 ARMCX6 GABRA3 DTX1 REPS2 MCAT TRIOBP AIFM1 ARFGAP3 TMEM233 CALCA PAGE1 OTUD5 NUP50 RBX1 MAGEB4 PLCZ1 SEC14L3 MAGEE1 RLIM XBP1 SYT1 H2BW2 RRAGB RNFT2 APOBEC3H FAABTP RIBC2 DCDC1 AP1S2 HLA-DRB5 GPR174 EIF3D ELP4 UBE2A TCEAL5 ARHGAP36 PAH DENND5B SPANXN2 RPL36A NXF2B GPRASP3 DDX54 TSPAN19 MBNL3 TDG TAS2R19 DIAPH2 AWAT1 PTCHD1 WDR44 RAB35 PRR32 DMC1 OLR1 EFCAB6 TMPRSS6 TAF7L GALNT4 CLDN2 CDX4 DUSP16 MAGEB10 PRH1 IGLL1 LTA4H ZC4H2 OCRL PHF8 PRAF2 ZIC3 PORCN CNOT2 FAM156B ITM2A BRCC3 WSCD2 BEX4 NXT2 TPH1 NONO TSPAN7 ZCCHC12 HRK HUWE1 PRR14L EPS8 PRRG3 COPB1 ISX MISFA UXT TBC1D30 GDPD2 EDA BRWD3 BMAL2 GJB1 DBX1 APIP OPHN1 MAPK8IP2 BGN NPTXR SLC25A43 NHSL2 FAM47A FOLH1 HDAC8 EWSR1 MXRA5 PNPLA4 KDM6A ATP7A KDM5C SYAP1 CLEC9A HPRT1 CHST7 CFAP47 TST IFNG TAS2R10 SLITRK4 TESC FRMPD4 MRGPRX1 CA5B PDZRN4 KLRK1 SERHL2 CNKSR2 SMPX PCED1B SLC7A3 WNK3 SYCP3 IL1RAPL2 NDUFB11 PVALB EIF2S3 UQCC6 SPANXN3 RAB41 ESX1 NAA25 CARD10 KRR1 WSB2 LHX5 HEPH POLR2F PIM2 ATP11C STYK1 CXorf58 PJA1 FAR1 ACE2 IMMP1L LDHA TLR7 RITA1 USP47 RPL39 GPRASP2 IGBP1 CNGA2 TAS2R14 MSN H2AP MAGEE2 ISCU NDP ZFC3H1 SPTY2D1 H4C16 ATG4A TTC38 ZMAT1 MSL3 C11orf96 TTC28 SCML2 MTM1 CORO1C GPKOW ABCD2 TCEAL2 DKK3 PRDM4 MFNG MORF4L2 GOLGA3 DRAM1 RHOXF2 CLEC2D MPST NKAP WNT7B CCDC160 CSAG1 ALKBH2 OPN1MW2 HCCS IRAK3 KCNJ8 TXN2 HTR2C GOLT1B MAGEH1 CT45A7 NUDT4 NAP1L2 NALF2 KLHL13 TIMP3 CSRP3 STAB2 PARPBP ARHGDIB SPRING1 HSD17B10 TPCN1 TRAFD1 CFHR3 PHEX AACS GPR173 NOL12 SUN2 OTOG MAGEA8 PABPC1L2A CHM TAS2R7 SDSL ITGB1BP2 LRP4 CHADL KIF18A CDC42EP1 CLTRN PUS7L LYZ KLHL15 MAOB POU3F4 MIF DMRTC1B C22orf31 E2F7 RASL10A RFX4 XAGE5 ABCB7 SEC14L6 CT83 CALCB LHFPL1 FAM227A SPACA5B MMP17 SF3A1 ZC3H12B RERGL OTC XPNPEP3 DCAF8L2 HMGB3 POLR3B SMTN MGP SMC1B SH3BGRL ZXDB IL2RG CTAG2 SHROOM2 LAS1L LUZP2 NEDD1 C12orf75 TRO BCORL1 DCX SVOP ARMCX4 CDKN1B DUSP21 YARS2 TAS2R13 MPP1 EID3 ACSS3 BCL2L14 MYF6 CAPRIN2 REP15 CFP ANO5 TNFRSF13C MAGEA1 CRADD H2AB2 ARID2 C2CD5 RPS6KA6 PTH BAIAP2L2 CT47A1 SEC14L4 UBC DKC1 RPGR SERGEF TSR2 SOX5 HCFC1 NUDT10 ARL13A CT45A3 VCX2 FRS2 XK ACSM4 GABRE MAGEA9 NDUFA1 KCNC1 FAM3A PTPRR HTATIP2 ERAS RAB39B DRICH1 ZNF674 ENDOU APOL2 C1QTNF6 SLC1A2 CHKB ZCRB1 MYO1H ADGRD1 UQCR10 SOWAHD OR4X1 MID2 SDS SMARCB1 MAGEB17 XRCC6 SASH3 CEP83 TEX11 SLC5A1 CRYBB1 TMEM117 RTCB USP11 NAA10 CXCR3 IRAK4 ZC3H7B CNTN1 ASB11 COL4A6 RPA4 TRMU MANSC4 H2BW1 IL13RA2 SPANXN4 GPC4 PHF21B MID1IP1 NCOR2 FGF13 DDX47 PABPC1L2B RGL4 SLC2A11 ZCCHC13 SPIC VCX3A SEZ6L TCEAL7 CBLL2 TPST2 ALAS2 NAV2 MTFP1 MEI1 CD44 PPP4R3C MMGT1 CYTH4 AVPR1A ASCL4 FBLN1 ZNF280C MPPED1 GTF2H1 TSPAN18 TAFA2 SLC35A2 MORC4 ARHGAP8 POLR3H IQSEC2 SPIN2B WBP11 PLXNA3 SLC25A53 DUSP18 CAND1 GSG1 F8A2 ABCC8 PRB3 APOLD1 APPL2 TCEAL8 ARL14EP TTLL12 CFHR1 MRGPRX4 TXLNG GPR143 PAGE2B PLA2G6 BRI3BP ELF4 BTK IRAK1 UBQLN2 RAB9B LEMD3 PLAC1 UPK3A SSH1 PIWIL1 CACNA1F TNRC6B PAGE2 TSPYL2 PPM1H CBX6 CIMIP4 PGK1 TCP11X2 SAA1 TBK1 DNAH10 OR4A47 ATXN10 SERPINA7 MRPS35 RAG1 AMDHD1 KIF4A ADORA2A OSBPL8 CLEC12B OR4B1 APOL4 KCNJ11 GLA APOOL UTP20 LMO3 GPR119 PKP2 NHS CXorf51B ALG13 PMM1 FOXRED2 PGRMC1 SELPLG AKAP14 ANO4 ARSL COX7B SNRPF SPANXA1 IL2RB SLC9A7 CCDC91 SLC6A14 SSX3 SYT10 FUNDC2 FOXR2 HTATSF1 F8A1 SOCS2 APOBEC3A ZMAT5 CCDC92 GLT1D1 RP2 MTCP1 PLS3 AFF2 G6PD SIRAL2 CXorf65 BMX CLDN34 DBX2 GUCY2F OR4C3 ITPR2 TEX13B GEMIN8 MN1 SPANXA2 RHOXF2B ALDH1L2 SLC6A5 RAI2 FOXP3 SCARB1 PLEKHA5 GPR50 SMDT1 TMTC2 CDPF1 TBL1X SLC16A2 MID1 FATE1 USP51 MED13L API5 MUC15
Column: 13073_2019_620_MOESM2_ESM.xlsx-Table_S7-Table_S7_Significant_differential_copy_number_aberrated_regions_between_PeM_and_PM
Caption: assembled a cohort of 19 PeM from 18 patients (Table 1 and Additional file **2**)  Supplementary tables. (XLSX 1031 kb)

Genes (59): MAP4 ARPC4-TTLL3 C19orf25 LRRC37A SNX29 ARHGAP18 ENOPH1 PARG SLC7A5 KANSL1 EWSR1 MTG1 ATP7B ZRANB1 HCN4 CLSTN3 BET1L SEPTIN7 GKAP1 DNAJC25-GNG10 PMS2 ADGRL1 ERC2 BFAR ARPC4 AP3S1 CAD PBRM1 ZFPM2 WDR70 ADAP2 SMG1 FBXO25 LSAMP CCDC88A SIMC1 ZFP2 SETD2 CD63 RNF135 SP1 PHF7 GNG10 RAD51B TDRP ANKHD1 PKD1L3 KLRG1 DDAH1 RSPO1 DLG1 BAP1 RAI1 SORT1 STXBP5 NIT2 ARHGEF5 RARRES1 CYP4B1
Column: 13073_2019_620_MOESM2_ESM.xlsx-Table_S8-Unnamed_20
Caption: assembled a cohort of 19 PeM from 18 patients (Table 1 and Additional file **2**)  Supplementary tables. (XLSX 1031 kb)

Genes (44): TOMM70 NPIPA1 DHODH ATXN7 SFMBT1 TSTD3P CHP1 RNF135 WDR55 SLC3A2 CCDC70 GFM1 KLRG1 TAGLN PLB1 CIB4 PBRM1 NDUFA2 ZNF774 GSE1 ADGB ARL17A UGCG DRC3 ADAP2 SCD5 PTPRG FBXO25 ZNF354B COMMD10 CELSR2 ELF5 TPCN2 KIF27 CYP4X1 SUZ12 EYS SCART1 YY1 BMP2K ARL17B SLC7A5 TRIM32 SMG1
Column: 13073_2019_620_MOESM2_ESM.xlsx-Table_S8-Unnamed_21
Caption: assembled a cohort of 19 PeM from 18 patients (Table 1 and Additional file **2**)  Supplementary tables. (XLSX 1031 kb)

Genes (60): RAI1 DDAH1 SIMC1 SEPTIN7 CYP4B1 MTG1 TDRP SP1 LRRC37A ARPC4-TTLL3 ZRANB1 ENOPH1 RSPO1 LSAMP EWSR1 BFAR GKAP1 ARHGAP18 PBRM1 WDR70 SMG1 KANSL1 DNAJC25-GNG10 RNF135 HCN4 SNX29 SORT1 CD63 BET1L SETD2 FBXO25 AP3S1 MAP4 ATP7B PKD1L3 ADGRL1 PHF7 ARHGEF5 ADAP2 STXBP5 TSTD3P ANKHD1 CCDC88A PMS2 GNG10 CLSTN3 SLC7A5 C19orf25 DLG1 ZFP2 RARRES1 PARG ARPC4 BAP1 KLRG1 ZFPM2 CAD NIT2 RAD51B ERC2
Column: 13073_2019_620_MOESM2_ESM.xlsx-Table_S8-Unnamed_30
Caption: assembled a cohort of 19 PeM from 18 patients (Table 1 and Additional file **2**)  Supplementary tables. (XLSX 1031 kb)

Paper: PMC6378747 (part 1 of 2)
